Paper: PMC6614125
Source: Rummagene, which extracts columns of genes from supplementary tables. Genes are given as human symbols even where the study used another organism, and not in the table's order.

Column: 97320630015388.nxml--Tri_nucleotides
Caption: for mono-, di- and tri nucleotides are shown in Table 1, Table 2 and **Table 3**  The 64 tri nucleotides and their percentages (ratios)AAAAACAAGAATACAACCACGACTAGAAGCAGGAGTATAATCATGATTGAAGACGAGGATGCAGCCGCGGCTGGAGGCGGGGGTGTAGTCGTGGTT
Genes (16): DOCK11, MPG, GGT1, QPCT, GCG, GUCY2C, GCA, SERPINA1, ATM, GLS, GAA, GLYAT, ITGA2B, GGCT, AGT, AGA
